Paper: PMC6120245
Gene lists read by software from the paper's tables and supplementary files (Rummagene). Names were converted to human gene symbols, whatever the organism studied; row order is not kept.

Column: MOL2-12-1480.nxml--Gene
Caption: Master Mix (Takara, Shiga, Japan). The PCR program was predenatured at 95 °C for **1**  Primers used for qPCRHDGFFASNSREBF‐1SREBF‐2ACLYACSS2ELOVL2ELOVL5ELOVL6SCDSCD5FADS1LDLRACAT2HMGCRHMGCS1HMGCS2MVKMVDSQLEAACSDHCR7FDPSHSD17B7NSDHLPMVKLSSACACAGPAMCYP51A1FDFT1IDH1STARD4TM7SF2ALDOCFADS2TMEM97ALDH1A2CB1
Genes (37): AACS ACACA ACAT2 ACLY ACSS2 ALDH1A2 ALDOC CNR1 CYP51A1 DHCR7 ELOVL2 ELOVL5 ELOVL6 FADS1 FADS2 FASN FDFT1 FDPS GPAM HDGF HMGCR HMGCS1 HMGCS2 HSD17B7 IDH1 LDLR LSS MVD MVK NSDHL PMVK SCD SCD5 SQLE STARD4 TM7SF2 TMEM97
